Source: Rummagene, which extracts columns of genes from supplementary tables. Genes are given as human symbols even where the study used another organism, and not in the table's order.

Genes (9): BCL2 GAPDH ID2 IL7R LMO2 LYL1 MEF2C NOTCH1 SPI1
Column: pone.0132926.s001.docx-0-Supplementary_Table_1_PCR_primers_used_in_this_study
Caption: as an internal control. The primer pairs used in this study are listed in **S1 Table**  PCR primers used in this study.C/EBPα: CCAAT/enhancer-binding protein alpha. GAPDH: glyceraldehyde-3-phosphate dehydrogenase.(DOCX)  Click here for additional data file

Paper: PMC4501565
